Paper: PMC3580793
Gene lists read by software from the paper's tables and supplementary files (Rummagene). Names were converted to human gene symbols, whatever the organism studied; row order is not kept.

Column: CN-11-59.pdf-0-Gene
Genes (7): ATP13A2 CP PLA2G6 FA2H PANK2 C19orf12 FTL
